Paper: PMC9534359
Gene lists read by software from the paper's tables and supplementary files (Rummagene). Names were converted to human gene symbols, whatever the organism studied; row order is not kept.

Column: mmc12.xlsx-Fig_7D-Gene
Caption: **Data S1**  Data S1. Source data for the graphs in Figures 1–7 and S1–S8
Genes (10): CIAPIN1, FARSA, GCDH, GIPC1, HOOK2, MAN2B1, MRI1, PSME3IP1, SETD6, TECR

Column: mmc12.xlsx-Fig_7E-Gene
Caption: **Data S1**  Data S1. Source data for the graphs in Figures 1–7 and S1–S8
Genes (8): AMFR, CIAPIN1, DHPS, GCDH, GPT2, HOOK2, ITFG1, RNASEH2A
